Gene lists read by software from the paper's tables and supplementary files (Rummagene). Names were converted to human gene symbols, whatever the organism studied; row order is not kept.

Genes (12): BNIP3, CDKN1C, DHPS, FZD8, HMOX1, ITM2B, MMP3, SACK1G, SESN3, STAT2, TNFRSF11B, UBL5
Column: mmc2.xlsx-Sheet2-Supplementary_Table_2_Details_of_pre-designed_RT-qPCR_assays_used_to_quantify_gene_expression

Genes (296): AATF, ABHD4, ABHD5, ACKR3, ACSL3, ACSL4, ADAM10, ADSS2, AKAP12, AKR1C2, AMFR, AMOTL2, ANKLE2, APC, APP, ARHGEF2, ASNS, ATAD1, ATF7, ATR, BCL2L1, BRPF3, BTG3, BUD23, BYSL, CALCOCO2, CBL, CBLB, CBS, CDC34, CDC42EP3, CDK11A, CDK11B, CDON, CEBPB, CEMIP, CHD1, CIAO1, CNEP1R1, CNOT4, COX16, CPEB2, CPEB4, CTDP1, CTNND1, CTSL, CYP1B1, CYP51A1, CYTH3, DCAF1, DCAF13, DDX21, DDX39A, DDX3X, DDX47, DDX5, DDX52, DENND4A, DHCR24, DHX9, DIS3, DNAJA1, DNAJB12, DNAJB9, DNAJC3, DSC3, DYSF, ECE1, EFL1, EIF1, ELF1, ELOVL5, EMG1, ENTPD6, EPHA2, ERAL1, ERN1, ETNK1, FAAP100, FADS2, FAR1, FASN, FBXL20, FDFT1, FGFBP2, FHL2, FOSL1, FOSL2, FZD8, GAN, GCLM, GCN1, GLRX3, GLS, GLUL, GNL2, GPAT3, GPC1, GSK3A, GTF2B, GTPBP4, HAT1, HK2, HLA-A, HLA-B, HLA-C, HMGA1, HMGCR, HMGCS1, HMOX1, HSPA13, HSPH1, IARS1, IDI1, IL6ST, INPP4B, IRAK2, IRS2, ISG20, ITGA5, ITM2B, ITPK1, ITPKC, ITPR3, JAK1, JAK2, KALRN, KCNK5, KDM2A, KDM5B, KDM7A, KLF4, KPNA2, LAMC1, LARS1, LIF, LRP10, LRP12, LRRC8A, LTN1, MAFF, MAFK, MAP2K7, MAT2A, METTL1, MGLL, MIB1, MMP14, MMP3, MORC2, MRPS6, MTHFD2, MYO1E, MYO5B, NAT10, NBR1, NCOA3, NFAT5, NIP7, NOB1, NOCT, NOP2, NOS2, NOSIP, NOTCH2, NR3C1, NSDHL, NSMCE2, NSUN6, NTN1, OGT, OSMR, P3H2, PABPC4, PAPPA, PEDS1, PELI1, PELO, PES1, PEX13, PIAS1, PIAS4, PLA2G2A, PLAA, PLD3, PNO1, PNP, PNPLA2, POLR1A, POLR1B, POLR1F, POLR1H, POLR2A, POLR2G, POMP, PPIF, PPP2CA, PPP2R1B, PPP4R3B, PPT2, PSME3, PTPN9, PUM1, PVR, RB1, RBM4, RCL1, RDH10, RGCC, RIF1, RIOK3, RIPK2, RND3, RNF135, RNF152, RPIA, RPL36A, RPS12, RRP1, RRP8, RRP9, RUNX1, RYBP, SAP30, SC5D, SEC23B, SEMA3A, SERINC1, SERINC3, SERPINA1, SERPINE2, SESN2, SIRT1, SLC1A1, SLC20A1, SLC23A2, SLC27A4, SLC39A14, SLC3A2, SLC5A3, SLC6A8, SLC7A1, SLC7A5, SMN1, SMOX, SPPL2A, SPRY4, SQLE, SQSTM1, ST6GALNAC4, STARD4, STX11, TAX1BP1, TBCD, TFB2M, TGFB1, TGS1, TIGAR, TIMM17A, TIMM23, TMEM59, TNFRSF10B, TNFRSF11B, TNFRSF1A, TOP1, TRAF1, TRAF3IP2, TRIP12, TRMT1, TRPC4AP, TSPYL2, TTI1, TUBA1C, TUBA8, UBAP1, UBE2G2, UBE2H, UBL5, UCK2, UPP1, USP22, UTP18, UTP4, UTP6, VCPIP1, VRK2, WARS1, WDR12, WDR43, WDR75, WDTC1, XPO5, YBX1, YBX3, YME1L1, ZSWIM8
Column: mmc2.xlsx-Table_S6-Unnamed_1

Genes (68): ADCY2, ADGRG6, ATG4C, BBS2, BLOC1S1, BNIP3, CALML3, COL10A1, COLEC12, CTNNB1, CYP27A1, DAB2, DGKZ, DHPS, DNAJB2, DVL2, DYNC2LI1, ELP3, ERG, FGFR2, FN3K, FOS, FOXO1, FOXO3, GABARAPL2, GM2A, GPCPD1, HEBP1, HPX, IFITM1, IQSEC1, JADE2, JUP, LNPEP, LRIG1, MAP3K5, MIA3, NCOR2, NDN, NFATC1, NFIX, PAFAH1B3, PDCD4, PHC3, PLOD1, PRKAR1B, RERG, RHOB, ROR2, RXRA, SESN3, SLC1A4, SLC2A10, SLC67A1, SNTA1, SPTAN1, SPTBN1, SRP9, STAT2, STAT3, SUMF1, TMEM63A, TMEM87A, TPM2, UBE2Z, UPF3A, VWA1, ZKSCAN1
Column: mmc2.xlsx-Table_S7-Unnamed_1

Genes (304): A4GALT, ABCF2, ABHD4, ABHD5, ACKR3, ACSL3, ACSL4, ADCY2, ADGRG6, AHNAK2, AKAP12, AKR1C2, AMFR, AMOTL2, ANKLE2, ANXA6, AP1B1, APC, APOL3, ARHGEF2, ARMC5, ARRDC3, ASNS, ATG4C, ATP13A3, ATXN2L, BBX, BCL2L1, BNIP3, BRPF3, BTG3, BUD23, BYSL, CCDC86, CDC34, CDKN1C, CDKN2C, CEBPB, CEMIP, CIAO1, CLIC4, CLK3, CLMP, CLUH, COL10A1, COLEC12, CSNK1D, CTDP1, CTHRC1, CTNNB1, CTNND1, CTSL, CYP1B1, DCAF1, DCAF13, DDX39A, DDX3X, DDX56, DGKZ, DHCR24, DHPS, DNAJA1, DNAJB12, DNAJB14, DUS3L, DYNC2LI1, DYSF, ECE1, ECPAS, EEF2, EFL1, EIF1, ELOVL5, ENG, ENTPD6, EPHA2, EPS8, ERAL1, ERG, ERN1, FAAP100, FASN, FASTKD4, FBXL20, FDFT1, FGF1, FGFR2, FHIP2B, FHL2, FIBIN, FICD, FLCN, FNDC3B, FOS, FOSL1, FOSL2, FOXO1, FTSJ3, FZD8, G3BP1, GABARAPL2, GCLM, GCN1, GLRX3, GLUL, GM2A, GNL2, GPAT3, GPC1, GPRC5A, GSK3A, GSPT1, GTPBP4, HK2, HLA-A, HLA-B, HLA-C, HMGA1, HMGCR, HMOX1, HSPA13, HSPH1, IARS1, IFITM1, INPP4B, IQSEC1, IRAK2, ISG20, ITGA5, ITM2B, ITPK1, ITPKC, ITPR3, ITPRIP, JAK1, JCAD, KALRN, KCNK5, KDM7A, KIAA1755, KPNA2, LIF, LRCH1, LRP10, LRP12, LRRC8A, LRRFIP1, MAFF, MAP2K3, MAP3K5, MAST4, MAT2A, MEDAG, METTL1, METTL13, MGLL, MICALL1, MIDEAS, MLLT11, MMP14, MMP3, MORC2, MRNIP, MTHFD2, MYO5B, NAT10, NBEA, NBR1, NDN, NFIX, NIPBL, NOB1, NOP16, NOP2, NOS2, NOTCH2, NSDHL, NUCKS1, NUDCD3, OXR1, P3H2, PAPPA, PDLIM4, PEDS1, PELI1, PELO, PES1, PKNOX2, PLAA, PLXDC2, PNO1, PNP, PNPLA2, POLR1A, POLR1B, PPIF, PPP2CA, PPP2R1B, PSME3, PTPN9, PTPRE, PUM1, PVR, RAD23B, RDH10, RERG, RHOB, RIF1, RIPK2, RND3, RNF149, RNF152, ROR2, RPS12, RRP1, RRP12, RRP9, RRS1, S100A16, SACK1G, SAP130, SAP30, SEC14L1, SEC23B, SEMA3A, SERPINA1, SERPINE2, SESN2, SESN3, SH3BGRL, SLC1A1, SLC20A1, SLC27A4, SLC35H1, SLC39A14, SLC3A2, SLC61A1, SLC7A1, SLC7A5, SMOC2, SMOX, SNTA1, SPPL2A, SPRY4, SQLE, SQSTM1, SRPK1, SRSF5, SSPN, ST6GALNAC4, STAT2, STAT3, STX11, TBC1D17, TBL3, TCEA3, TCEAL2, TCEAL4, TGFB1, TMEM59, TMEM87B, TNFRSF10B, TNFRSF11B, TNFRSF1A, TPM2, TRABD, TRAF1, TRAF3IP2, TRMT1, TRPC4AP, TSPYL1, TSPYL2, TSR1, TTI1, TUBA1C, UBAP1, UBE2H, UBE2Z, UBL5, UCK2, UPF3A, UPP1, URB1, USP22, USP36, UTP4, UTP6, VASN, VWA1, WARS1, WDR74, WSCD2, XPA, XPO5, YBX3, YRDC, ZBTB7A, ZC3H6, ZNF22, ZNF574, ZNF622, ZNFX1, ZSWIM8, ZYX
Column: mmc2.xlsx-Table_S10-Unnamed_1; mmc2.xlsx-Table_S10-Unnamed_3

Paper: PMC12506514
